Source: Rummagene, which extracts columns of genes from supplementary tables. Genes are given as human symbols even where the study used another organism, and not in the table's order.

Genes (64): GYS1, HSD17B14, ADM5, HRC, CGB2, RCN3, CD37, SPACA4, FLT3LG, GFY, TRPM4, DBP, BCAT2, LIN7B, RRAS, CGB7, CPT1C, NTN5, NUCB1, KCNA7, PRMT1, KASH5, RUVBL2, SAXO3, TEAD2, CGB5, PLEKHA4, BAX, SPHK2, DKKL1, BCL2L12, FUT2, IRF3, PTH2, CGB8, RPL18, FCGRT, SLC17A7, PIH1D1, SACK1E, RASIP1, SLC6A16, SNRNP70, NOSIP, PRR12, PPP1R15A, NTF4, SCAF1, RPL13A, FUT1, FGF21, DHDH, FTL, MAMSTR, CGB1, CGB3, PPFIA3, LHB, TULP2, ALDH16A1, IZUMO1, RPS11, CA11, PRRG2
Column: 13059_2021_2353_MOESM5_ESM.xlsx-crpres-ensembl_id
Caption: MARS requires a lot of sampling to apply the standard GWAS p-value threshold of **5**  Additional file 5 List of loci found by previous studies among the loci identified by MARS but not by the univariate test

Genes (63): CPT1C, KASH5, LIN7B, MAMSTR, CGB1, RPL13A, PLEKHA4, CA11, NTF4, PRRG2, SPACA4, PPFIA3, LHB, CD37, NOSIP, GYS1, CGB3, NUCB1, RPS11, PIH1D1, SACK1E, FUT1, FUT2, HRC, NTN5, PRMT1, PTH2, RCN3, FGF21, RUVBL2, FTL, CGB7, DHDH, RPL18, CGB5, IRF3, ALDH16A1, TEAD2, KCNA7, IZUMO1, CGB2, CGB8, SCAF1, DKKL1, SLC6A16, HSD17B14, SNRNP70, SPHK2, SLC17A7, FLT3LG, PPP1R15A, FCGRT, PRR12, TRPM4, RRAS, RASIP1, BCL2L12, DBP, BAX, BCAT2, GFY, ADM5, TULP2
Column: 13059_2021_2353_MOESM5_ESM.xlsx-crpres-hgnc_symbol

Genes (15): NRN1L, RHOB, SERINC3, ACD, LDAH, PARD6A, KCNK15, RAPSN, TTPAL, PKIG, ADA, OR4B1, NUP160, GFOD2, C16orf86
Column: 13059_2021_2353_MOESM5_ESM.xlsx-hdlres-hgnc_symbol

Genes (22): DYNLRB1, PIGU, SPAG4, EDEM2, MMP24, UQCC1, NCOA6, PROCR, GDF5, RALY, ITCH, MMP24OS, PHF20, MYH7B, TRPC4AP, EIF6, AHCY, GGT7, SACK1C, MAP1LC3A, ERGIC3, GSS
Column: 13059_2021_2353_MOESM5_ESM.xlsx-height-hgnc_symbol

Genes (78): TULP2, RUVBL2, CIMAP2, FUT1, SPHK2, TTC22, RPS11, FCGRT, GFY, CGB8, RRAS, USP24, FTL, PCSK9, LHB, CGB5, BCL2L12, MROH7, RCN3, SSBP3, IZUMO1, CGB3, ACOT11, DBP, CD37, PTH2, PLEKHA4, CA11, HSD17B14, SPACA4, SLC6A16, DHCR24, DKKL1, SNRNP70, PARS2, PRRG2, PIH1D1, CGB2, KASH5, PPP1R15A, HRC, SACK1E, NOSIP, ALDH16A1, TRPM4, KCNA7, BAX, CDCP2, RPL13A, LIN7B, FGF21, TEAD2, RASIP1, OLFM2, PRR12, SLC17A7, NTF4, NUCB1, ADM5, SCAF1, MAMSTR, MRPL37, FAM151A, CGB1, SAXO3, RPL18, FUT2, NTN5, CPT1C, BCAT2, PRMT1, IRF3, GYS1, FLT3LG, ZNF700, CGB7, PPFIA3, DHDH
Column: 13059_2021_2353_MOESM5_ESM.xlsx-ldlres-ensembl_id

Genes (77): USP24, CA11, FTL, RPL13A, SLC6A16, PLEKHA4, GFY, DHCR24, SPHK2, RRAS, FUT1, FLT3LG, CGB8, DBP, NUCB1, SSBP3, MROH7, ACOT11, ALDH16A1, KCNA7, MAMSTR, PIH1D1, RPS11, IZUMO1, HRC, RUVBL2, LIN7B, PPFIA3, SPACA4, DHDH, CGB7, TULP2, TTC22, CGB2, PCSK9, ZNF700, CPT1C, BCAT2, DKKL1, FUT2, OLFM2, RPL18, FAM151A, LHB, GYS1, CGB3, PTH2, NTF4, PRMT1, RCN3, FGF21, KASH5, CGB5, NTN5, PRRG2, TRPM4, HSD17B14, MRPL37, SLC17A7, IRF3, BCL2L12, CGB1, ADM5, NOSIP, CIMAP2, TEAD2, PARS2, BAX, PRR12, SCAF1, CD37, CDCP2, PPP1R15A, SACK1E, FCGRT, SNRNP70, RASIP1
Column: 13059_2021_2353_MOESM5_ESM.xlsx-ldlres-hgnc_symbol

Paper: PMC8086090
